Gene lists read by software from the paper's tables and supplementary files (Rummagene). Names were converted to human gene symbols, whatever the organism studied; row order is not kept.

Genes (70): ANKRD22 ANOS1 ANXA3 APOL4 ATF3 BATF2 C1QA C1QB C1QC C1orf226 C4BPA CACNA1E CASP5 CD177 CD274 CLEC18B CORIN CYYR1 DDO DDX3Y EIF1AY EPSTI1 ETV7 FBXO39 FCGR1A FFAR3 FGF13 FHAD1 FN1 FOLR3 GBP1 GBP5 GBP6 GPR84 GRIN3A HP HPN IFI27 IFT56 IL27 INSYN2B KDM5D KIF20A KREMEN1 LOC124904411 MMP19 MYOM2 NAIP NOS1AP NRN1 OLAH OTX1 PDCD1LG2 PRR16 RPS4Y1 SEPTIN4 SERPING1 SIGLEC16 SLAMF8 SLC1A3 SLC26A8 SPDYE4 SRGAP1 SYN2 TMEM119 USP9Y UTY VSIG10 XKR3 ZFY
Column: v1.xml-Table_3-Ensembl_Identification

Genes (69): ANKRD22 ANOS1 ANXA3 APOL4 ATF3 BATF2 C1QA C1QB C1QC C1orf226 C4BPA CACNA1E CASP5 CD177 CD274 CLEC18B CORIN CYYR1 DDO DDX3Y EIF1AY EPSTI1 ETV7 FBXO39 FCGR1A FFAR3 FGF13 FHAD1 FN1 FOLR3 GBP1 GBP5 GBP6 GPR84 GRIN3A HP HPN IFI27 IFT56 IL27 INSYN2B KDM5D KIF20A KREMEN1 MMP19 MYOM2 NAIP NOS1AP NRN1 OLAH OTX1 PDCD1LG2 PRR16 RPS4Y1 SEPTIN4 SERPING1 SIGLEC16 SLAMF8 SLC1A3 SLC26A8 SPDYE4 SRGAP1 SYN2 TMEM119 USP9Y UTY VSIG10 XKR3 ZFY
Column: v1.xml-Table_3-Gene_Symbol

Genes (9): GSK3A ICAM1 IL10RB IL15 IL15RA IRF1 MEF2A MEF2D TYK2
Column: v1.xml-Table_5-Ensembl_Identification

Genes (10): GSK3A ICAM1 IL10RB IL15 IL15RA IRF1 MEF2A MEF2B MEF2D TYK2
Column: v1.xml-Table_5-Gene_Symbol

Paper: PMC8286715
